Paper: PMC11225428
Gene lists read by software from the paper's tables and supplementary files (Rummagene). Names were converted to human gene symbols, whatever the organism studied; row order is not kept.

Column: 12964_2024_Article_1728.nxml-Table_1-Target_Gene
Genes (10): STAT1, NLRP3, IL10, MRC1, CCL2, GAPDH, IL6, CXCL12, STAT6, CX3CL1
